Paper: PMC5959723
Gene lists read by software from the paper's tables and supplementary files (Rummagene). Names were converted to human gene symbols, whatever the organism studied; row order is not kept.

Column: v1.xml-Table_1-Gene
Genes (16): F10, KIF1A, SUOX, HFE, FAN1, VWF, KIF1B, CHRNA4, PANK2, SPTBN2, SH2B3, PLCG2, TG, DGKE, AGXT, CFTR
